Gene lists read by software from the paper's tables and supplementary files (Rummagene). Names were converted to human gene symbols, whatever the organism studied; row order is not kept.

Genes (945): AAMP, AANAT, ACE, ACLY, ACOT7, ACP3, ACP5, ACSS2, ACTN2, ACTR1B, ACVR2A, ADA, ADAM19, ADAM2, ADAM9, ADAP1, ADCY10, AFF1, AGAP1, AGGF1, AGRN, AIP, AKAP4, ALAS1, ALAS2, ALMS1, ALX4, AMBP, AMBRA1, AMHR2, AMN, AMPD1, ANG, ANGPTL1, ANK1, ANKRD13A, ANXA2, AP3M1, AP4B1, APOA4, APOBEC3G, APOF, APOM, APP, AQP1, AQP4, ARF4, ARF5, ARHGAP5, ARHGAP9, ARHGDIA, ARHGEF2, ARID1B, ARL11, ARL5B, ARL6IP4, ARNT2, ARPC1B, ARPC4, ARPC5L, ARRB2, ART1, ASB9, ASCL4, ASIP, ASNS, ATF5, ATF6B, ATG4B, ATP2B2, ATP5IF1, ATP5MK, ATP6V1B1, ATP6V1F, AURKA, AVPR1B, B2M, B3GNT4, BAG1, BBOX1, BCCIP, BCL7A, BCOR, BEST1, BEX1, BICD2, BIRC2, BIRC3, BKGD, BMP2K, BMPR2, BOK, BORCS5, BRSK1, BTBD1, BTC, BUB1B, BUB3, C6orf47, CABIN1, CACNA1A, CACNB4, CACNG3, CALB2, CALCOCO1, CALCOCO2, CAMK2N1, CAMK2N2, CAMK4, CAND2, CAPN2, CAPN3, CARD10, CARD18, CASP6, CBFB, CBLL1, CCDC134, CCDC42, CCDC89, CCHCR1, CCL14, CCL15, CCL16, CCL21, CCL22, CCL25, CCL26, CCL3L1, CCL5, CCL7, CCNA1, CCT2, CD28, CD34, CD72, CD81, CD82, CDC16, CDC25A, CDC40, CDC42, CDH24, CDH6, CDKL1, CDKN2A, CDKN2D, CDT1, CDYL, CECR2, CELSR3, CENPK, CEP170, CEP70, CFHR4, CGGBP1, CHEK2, CHFR, CHGA, CHMP1B, CHRD, CHRNE, CHST15, CIAPIN1, CIB2, CILK1, CKB, CKMT1A, CLASP1, CLCN5, CLCN7, CLEC1B, CMA1, CMKLR2, CMYA5, CNGB1, CNOT6, CNOT7, CNTN1, CNTNAP1, COG3, COL4A5, COL5A3, COL8A1, COMMD10, COPB2, COPE, COPS8, COQ6, CPSF4, CRCP, CRY1, CRY2, CRYBB2, CSN1S1, CSN2, CSNK1G3, CSPG5, CTTN, CTTNBP2, CUL3, CUZD1, CWC22, CXCL6, CXCR3, CXXC5, CYP19A1, CYP2E1, DAPP1, DBP, DCTN1, DDIT4, DDX11, DDX27, DDX3Y, DDX42, DEDD2, DEFA5, DEGS1, DGCR6L, DHX30, DHX9, DISC1, DKK3, DMPK, DNAJA2, DNAJB11, DNMBP, DPCD, DPEP1, DPPA3, DSCAML1, DSTN, DUSP2, DYNLT4, DYRK2, DYSF, ECD, ECSIT, EDC3, EDEM1, EFNA3, EIF1AX, EIF3L, EIF4EBP3, ELL2, ELOF1, EML4, EMP3, ENO2, ENTPD5, EOLA1, EPM2AIP1, EPN2, EPO, EPS8, EREG, ESM1, ESPN, ETNK2, ETV3, EXOSC10, EXT1, F2R, F2RL1, FABP3, FAM124A, FAM135B, FAM13C, FAM76B, FANCB, FAS, FBL, FBLIM1, FBN2, FBP2, FBXO3, FBXO44, FBXO8, FBXO9, FBXW4, FCER1G, FCHO1, FCHSD2, FCN1, FCRL3, FDFT1, FEZ2, FGF1, FGF10, FKBP10, FKBP2, FKBPL, FLACC1, FNDC5, FOLR1, FOSL1, FOXD3, FOXN3, FSHB, FSHR, FTH1, FTSJ3, FUBP1, FURIN, FZD6, FZD7, G2E3, GAA, GABPB1, GAL, GALNT10, GALNT12, GATAD2B, GATD1, GBE1, GBP2, GCG, GEMIN5, GFI1B, GFRA2, GHSR, GIN1, GJB2, GLE1, GLI2, GNAI1, GNL3, GOLGA7, GORASP2, GP1BB, GP6, GP9, GPC1, GPC4, GPKOW, GPRASP3, GPS2, GPSM2, GRIA3, GRID1, GRIN2B, GRK6, GSTM1, GSTM2, GTF2A2, GTF3C3, GUCY1A1, GUCY1A2, GUCY2C, HADHB, HCFC2, HDAC4, HDDC3, HEATR1, HIC1, HLA-DQA1, HMG20B, HMGA1, HMGA2, HNRNPL, HNRNPR, HOXB8, HOXC9, HOXD10, HPF1, HSF2, HSF2BP, HSH2D, HSPA13, HSPA5, HSPA8, HSPD1, HTN1, HTN3, IAPP, IFFO1, IFNA5, IFNA8, IFNGR2, IFT57, IGFBP2, IGFBP4, IGHMBP2, IL17RB, IL23A, IL32, INS, INSRR, IP6K1, ISL1, ITGAV, ITIH4, ITPR1, ITPR2, ITPR3, IWS1, JMY, JUNB, KARS1, KCNE2, KCNG1, KCNG4, KCNJ10, KCNJ2, KCNJ3, KCNQ3, KCNRG, KDELR1, KDM1A, KDM5B, KIF2A, KIF3C, KIR2DL2, KIR2DL4, KIR3DL1, KLF4, KLHL17, KLHL2, KLK1, KLK13, KRTAP3-2, LAMB3, LATS2, LFNG, LGI1, LHX1, LHX2, LHX9, LIF, LIG4, LIPT1, LLGL1, LMOD1, LPAR3, LRAT, LSM14B, LTB4R, LTF, LY6H, LY9, MAD2L1, MADCAM1, MAN1C1, MAP3K11, MAP3K12, MAP3K3, MAPKBP1, MARCKS, MAS1, MATK, MATR3, MAX, MBD6, MBP, MCFD2, MCM4, MCM5, MCM6, MCUB, MED16, MED23, MED8, MEFV, MEIS3, MEN1, METTL1, MFAP1, MID2, MIF4GD, MLH3, MLX, MMP10, MMP11, MMP3, MMP7, MNAT1, MNS1, MOAP1, MON1A, MPL, MRGPRX2, MRPL17, MRPL20, MRPL44, MSI1, MT1G, MT1H, MTFR1, MTOR, MUTYH, MXD3, MXD4, MYBL2, MYCBPAP, MYCN, MYG1, MYH10, MYH7, MYL12B, MYO10, MYO9A, MYOT, MYT1, NAE1, NAIP, NAPA, NAT9, NAV2, NCAPG2, NCKAP5, NCLN, NDUFAF1, NDUFB1, NDUFV1, NECAP2, NFIC, NFYB, NGB, NHEJ1, NHERF1, NISCH, NKX2-5, NLGN4X, NLRC4, NME2, NMT1, NOL12, NOM1, NOP2, NOSTRIN, NOTCH2, NPHS2, NPPC, NPR2, NPTXR, NPY5R, NR2C1, NR2F2, NRIP2, NSL1, NTN3, NUDCD3, NUFIP1, NUMBL, NUP155, NUP214, NUTF2, NXN, OAT, OAZ2, ODF1, ODF2L, OGA, OGT, OLFM3, OPRPN, OPTN, ORMDL3, OSR1, OTUD7B, OXSR1, P2RX3, P2RY1, PABPN1, PACSIN2, PAFAH1B1, PAK2, PAK6, PANK4, PAPPA, PARN, PARP1, PATZ1, PAX3, PAX9, PCDH18, PCGF1, PCLO, PCSK1, PCYT1A, PDCD2, PDCD4, PDCD7, PDCL2, PDE4DIP, PDE6H, PDE9A, PDGFC, PDGFD, PECR, PFDN1, PGK1, PGR, PGRMC1, PHEX, PHIP, PHYH, PIGK, PIH1D1, PILRA, PIR, PIWIL4, PLA2G7, PLAC8, PLCD1, PLCD3, PLCL2, PLEKHA8, PLEKHB1, PLK4, PLS3, PLSCR1, PMEPA1, PNMA1, PNOC, PODXL2, POLD2, POLE2, POLM, POLR3C, POU2F3, POU3F1, POU4F1, PPARGC1B, PPL, PPP1R15B, PPP1R3A, PPP1R9B, PPP2R2A, PPP3CC, PRICKLE2, PRIM1, PRKAA1, PRKAR2B, PRKCSH, PRMT5, PRPF3, PRSS2, PRSS3, PRUNE1, PSEN1, PSMC4, PSMC6, PSMD4, PTEN, PTMA, PTN, PTP4A1, PTPN21, PTS, PXMP4, QKI, RAB11B, RAB11FIP3, RAB1A, RAB1B, RAB34, RAB35, RAB5A, RABGGTA, RABGGTB, RACGAP1, RAD51, RALGDS, RAP1A, RAPGEF4, RAPGEF5, RAPH1, RARB, RASA1, RASA2, RASGEF1C, RASGRF1, RASGRP2, RASSF8, RBBP7, RBCK1, RBX1, RCAN1, RCAN3, RDH5, RELL2, REST, REXO4, RFLNA, RFLNB, RFXANK, RGL4, RGS10, RGS13, RHBDL2, RHOB, RHOC, RHOT2, RIN2, RIOX2, RIT2, RLIM, RNF146, RNF31, RNF40, RNGTT, ROBO1, ROPN1, ROPN1L, RPA4, RPE, RPL10, RPL28, RPL29, RPL36, RPL38, RPL6, RPLP2, RPP14, RPS26, RPS8, RRAD, RRAGC, RTN1, RUFY3, RUNDC3A, RWDD2B, S100A12, S1PR4, SAG, SALL2, SAMD3, SAMSN1, SCAND1, SCARB1, SCGN, SCN4A, SCNN1D, SCTR, SDC2, SDCBP, SDCBP2, SEC13, SEC14L1, SEC61A2, SEC63, SEL1L3, SEMA6A, SENP6, SERP1, SERPINA7, SERPINB6, SERPINB8, SERPINB9, SERPINH1, SESN1, SESN2, SETD2, SF3A1, SF3B1, SGCB, SGSM2, SH2D1B, SH3BP5L, SH3GLB1, SHARPIN, SHOC2, SIGIRR, SIGLEC6, SIGMAR1, SIL1, SIRPB1, SKA1, SKAP1, SLA, SLC12A6, SLC16A8, SLC25A3, SLC25A38, SLC2A1, SLC2A3, SLC39A1, SLC39A2, SLC3A1, SLC4A2, SLC4A7, SLC4A8, SLC7A10, SLC7A7, SMARCE1, SMC1A, SMC3, SMC4, SMURF2, SMYD1, SNRK, SNRPE, SNRPF, SNTG2, SNX13, SORBS3, SP140, SPAG9, SPARC, SPAST, SPI1, SPINK5, SPINK7, SPR, SPRY2, SREBF2, SRP19, SRRM1, SRRT, SSNA1, SST, SSX2IP, ST3GAL2, ST3GAL3, STK4, STT3A, SUCLA2, SUDS3, SUMO2, SVIL, SYN3, SYNJ2, SYT7, TAC4, TAF7L, TBC1D7, TBR1, TCEA2, TCF7L2, TEK, TEKT4, TENT5C, TERF2IP, TEX10, TFAP2A, TFCP2, TFDP2, TFG, TGFB2, TIA1, TIAM2, TICAM1, TIMELESS, TINAG, TLK1, TLR6, TLX2, TMPRSS6, TNFSF9, TNK1, TNNI1, TNNT1, TNPO1, TNPO3, TOB2, TOMM22, TOP3B, TOPORS, TP53RK, TPD52, TPI1, TPM3, TPR, TRAF7, TRAPPC6A, TRAT1, TREM1, TRERF1, TRIB3, TRIM2, TRIM21, TRIM22, TRIM23, TRIM24, TRIM3, TRIM31, TRIP11, TRIT1, TRO, TRPV6, TRRAP, TSC22D4, TSEN15, TSEN2, TSPYL1, TSSK3, TST, TTBK1, TTC17, TTC27, TTK, TTLL5, TTN, TUBA1A, TWIST1, TXLNA, TXLNB, UBD, UBE2J2, UBXN2B, UBXN6, UCHL3, UCN3, ULBP1, UNC13B, USF1, USP39, USP49, USP54, VAMP1, VCAM1, VDAC1, VGLL1, VIPR2, VLDLR, VPS13D, VSIR, VSNL1, VTI1A, WASHC2C, WASHC3, WDR74, YIPF4, ZC3H11A, ZCCHC7, ZCCHC8, ZDHHC17, ZFHX3, ZNF148, ZNF239, ZNF277, ZNF334, ZNF335, ZNF382, ZNF408, ZNF410, ZNF414, ZNF580, ZNF598, ZNF609, ZNF638, ZNF764, ZSCAN4
Column: 12859_2017_1969_MOESM2_ESM.xls-Sheet1-Unnamed_10
Caption: Table 3. The precision, recall and F-measure of CPL algorithm based on RGFSN are 0.3**2**  PredictedComplex.xls is the prediction results of CPL algorithm based on RGFSN. (XLS 622 kb)

Genes (823): AANAT, ABCB5, ABCC9, ABCD4, ACAP1, ACTG2, ACTL6B, ADAM12, ADAM2, ADAM22, ADCY10, ADD1, ADRA1D, ADRA2B, ADRA2C, ADRB1, AGGF1, AGTR2, AKAP14, AKIRIN2, AKR1B1, AMN, ANAPC1, ANAPC11, ANK1, ANK2, ANKRD12, ANKRD13B, ANKRD6, ANKZF1, ANO8, ANPEP, ANXA3, AOX1, AP3M1, AP4M1, APLP2, APOB, APOBEC3G, APOD, ARF5, ARFGEF2, ARHGAP21, ARID2, ARL11, ARL14, ARL3, ART1, ASCL1, ASF1A, ATP1A1, ATP2B4, AUP1, AURKB, AXIN2, B3GNT4, BAHD1, BANF1, BARX2, BBOX1, BBS2, BCAP31, BCAR3, BCHE, BCL11A, BCL2L1, BCL2L11, BCL2L12, BCL2L13, BFAR, BICD2, BIRC2, BLZF1, BMAL2, BMP6, BNIP1, BNIPL, BRME1, BTBD2, BUB1, C14orf119, C1QL3, C4BPA, CACNA1E, CACNA1S, CACNB2, CALB2, CALCOCO1, CAMK2B, CARD16, CASKIN1, CASP4, CASP5, CBFB, CBR1, CBS, CCAR1, CCDC42, CCDC88B, CCHCR1, CCL20, CCL21, CCL23, CCT7, CD19, CD1D, CD28, CD47, CD9, CDC42EP5, CDK10, CDK13, CDKN2D, CEL, CELA1, CEND1, CENPA, CEP350, CERT1, CFAP263, CFD, CFHR1, CFHR4, CHAD, CHAF1B, CHD9, CHGA, CHMP1B, CHMP2B, CHRDL1, CHRNA2, CHRNA5, CHRNB2, CHRNG, CHTF18, CIAO1, CIB2, CIRBP, CIT, CITED2, CITED4, CKB, CKMT1A, CLCN5, CLDN12, CLIC3, CLIC4, CLIP2, CLK2, CLNK, CNGB1, CNMD, CNOT7, CNOT9, CNTN2, CNTNAP3, COL4A6, COL5A1, COMMD10, COMMD7, COPB2, COPS7B, CORO1A, COX5A, COX5B, CPB2, CPE, CPNE1, CPSF7, CRADD, CREG1, CRX, CSNK1D, CSNK1G3, CSNK2A1, CST5, CTCF, CTNNA2, CTNNBIP1, CTTNBP2, CUL3, CXADR, CXCL12, CXXC1, CYBB, CYP1A2, DAAM1, DAG1, DAGLB, DCAF1, DCAF10, DCTN1, DCTN3, DCX, DDB2, DDN, DDX19B, DDX3Y, DDX49, DEDD2, DENND2B, DHX36, DHX58, DIP2A, DLD, DLG3, DLGAP2, DMAP1, DNAJB1, DNAJB4, DNM1, DOCK1, DPEP1, DPP7, DYNLL1, EBNA1BP2, EDEM1, EDEM2, EHD3, EIF1, EIF2AK3, EIF3E, EIF4G3, EIF5A2, ELK3, EMID1, EMILIN1, ENTR1, EPC1, EPN1, ERBIN, EREG, ESPN, ETNK2, ETV1, ETV4, EXOC6B, FAIM2, FAM131A, FAM131C, FANCE, FASN, FAT4, FBF1, FBL, FBLN1, FBP1, FBXO3, FBXO44, FBXO6, FCER1G, FER, FEZ1, FGF13, FGF2, FGF4, FGG, FIZ1, FLACC1, FLG, FLNA, FLNC, FLT3LG, FMNL2, FNTA, FOSL1, FOXH1, FOXS1, FRMD6, FSHR, FSIP2, FTH1, FUT4, G2E3, G6PD, GALNT10, GATA3, GATA5, GBP3, GCH1, GCSH, GDF9, GEMIN5, GFRA2, GGA2, GGT7, GH2, GIN1, GJA3, GJA5, GJB1, GLDC, GLI2, GLIPR2, GLRX2, GLUL, GMCL1, GNG5, GOLGA4, GOLGA7, GOLGB1, GOLM1, GP9, GPKOW, GPR151, GPR37, GPX7, GRIP2, GRK6, GRM6, GSPT1, GSTM1, GSTM4, GTF2F1, GTF2H1, GTF3C2, GUCA2A, GUCY1A2, GYG1, H2AZ1, HBZ, HCRTR1, HCST, HDAC4, HDHD2, HFE, HIGD1B, HLA-DOA, HLA-DRA, HMOX1, HNRNPH3, HNRNPR, HOOK1, HOXA9, HOXB4, HPF1, HS1BP3, HSD17B4, HSF1, HSF2, HSPA5, HTR1A, IDE, IFI27, IFRD1, IFT172, IGFBP5, IGHMBP2, IGLL1, IGSF9, IL12RB2, IL13RA2, IL17RB, IL17RD, IL32, ILF3, ILK, INO80B, INPP4A, INPP5A, IPO5, IRAK4, IRF3, ITGA2B, ITGAM, ITPR2, ITPRIPL1, IWS1, KATNAL1, KCNIP1, KCNJ11, KCNK1, KCNV1, KCTD17, KDM4B, KIAA0232, KIF13A, KIF13B, KIF2B, KIF3C, KIR2DL4, KIR3DL1, KIR3DL2, KIRREL3, KLF1, KPNA3, KRTAP3-2, KSR1, LAMA2, LAMB3, LAPTM5, LATS1, LATS2, LCAT, LDLRAP1, LIMD1, LIME1, LPAR2, LRP4, LSM1, LTB4R, LUC7L2, LYST, M6PR, MACO1, MACROH2A1, MALL, MAN1C1, MAN2A2, MAP1LC3A, MAP3K2, MAP3K7, MAP6, MAPRE3, MARK2, MATK, MAX, MBP, MC5R, MCF2L, MCM5, MECOM, MED20, MED21, MED22, MED28, MEGF10, MEN1, MEX3D, MGAT1, MKKS, MLF1, MLLT10, MME, MMP1, MMP13, MMP24, MMP25, MMP26, MN1, MOGS, MRPL20, MRPL38, MRPS18B, MRPS31, MRTFA, MSX1, MT1F, MTFR1, MTHFR, MXD4, MYB, MYL9, MYO15A, MYO16, MYO5B, MYOC, MYOT, MYOZ2, NAA16, NAB1, NARF, NAT9, NBPF3, NCAN, NCAPD2, NCAPG2, NEBL, NEK11, NFU1, NGFR, NHLH2, NISCH, NKTR, NLRC4, NLRP12, NMBR, NME2, NME5, NME7, NMT1, NOD2, NOM1, NONO, NOS3, NPDC1, NR0B1, NRF1, NSD1, NTAQ1, NUBP1, NUDT10, NUDT18, NUMB, NUP155, NXPH1, NXT2, OCRL, ODF2L, OGDH, OLFML3, OSTM1, OTUB1, OTUB2, P2RX7, PA2G4, PABPC1, PACSIN3, PAIP2B, PAK3, PAK6, PAPPA2, PARD3B, PARP2, PBRM1, PCDH1, PCDH17, PCM1, PDE10A, PDE1A, PDE4A, PDE4B, PDHA2, PELI3, PEX1, PEX16, PFDN5, PGAM5, PGGT1B, PGR, PHC1, PHF1, PIAS4, PIGH, PIK3R3, PIP5KL1, PIWIL4, PKIA, PKN3, PKNOX2, PLA1A, PLA2G2A, PLA2G7, PLCB2, PLCD3, PLEKHA4, PLEKHG4, PLIN1, PLK2, PNP, PNRC1, PNRC2, POLM, POMC, PON2, POU2F2, PPA1, PPP1R13B, PPP1R1A, PPP3CC, PPP5C, PRAM1, PRKG2, PROZ, PRPF19, PRPF8, PRRG2, PRSS2, PSMA4, PSMC1, PSMD11, PSMD14, PTBP2, PTCH1, PTGES, PTH2, PTP4A2, PTPN18, PTPRN, PTTG1, PUM1, PURB, PWP2, PXMP4, QRICH1, RAB11A, RAB11B, RAB33B, RAB6A, RAC2, RAD50, RANBP10, RANBP9, RAP2A, RAPGEF2, RAPGEF5, RASD1, RASGRP2, RASSF2, RASSF7, RBL2, RBM19, RBM4, RBMS1, RCAN2, RCC1, RCC2, RCHY1, RECK, REG1A, RELL2, RELT, REN, REXO1, RFC3, RGN, RGS1, RGS5, RHOG, RILPL2, RNF10, RNF11, RNF114, ROPN1B, ROPN1L, ROR2, RPGR, RPH3A, RPL10, RPL22, RPN2, RPS13, RPS19BP1, RPS26, RPS3, RPS6, RPS6KA4, RPS7, RRAGB, RSBN1, RSRC1, RSRC2, RTKN, RUFY2, SAA2, SAFB2, SAMD4A, SART1, SCAP, SCARB2, SCG3, SCN10A, SCT, SCTR, SDC1, SDC2, SDHAF2, SEC14L1, SEC61B, SEMA4A, SEMA4F, SENP3, SENP6, SERPINB4, SERPINF1, SERPINI2, SF3A3, SF3B2, SF3B3, SFN, SFRP1, SFRP2, SFTPB, SH3BGR, SHARPIN, SHB, SHC3, SIGLEC5, SIGLEC7, SIL1, SIX6, SLA, SLC16A1, SLC25A34, SLC2A1, SLC30A3, SLC3A1, SLC4A2, SLC4A7, SMAP1, SMC1A, SMC2, SMS, SNX22, SP1, SP140, SPATA46, SPHKAP, SPINT1, SPINT2, SPMAP2, SPN, SREBF2, SRP9, SRRM1, SSTR3, ST8SIA2, STAC2, STAM, STAT6, STMN1, STOML3, STXBP6, SUPV3L1, SVIL, SYCP3, SYT7, TAF1L, TAF7L, TBC1D1, TCEA1, TCF12, TCF7L1, TCTA, TEAD3, TEK, TEKT4, TELO2, TERF2, TEX10, TFDP2, TFEC, TGFB1I1, TGFB2, TGFB3, TGFBR3, TGM2, THBS1, THEM4, THUMPD3, TIA1, TIAM1, TIAM2, TIMP1, TINAGL1, TKTL2, TLE5, TLX1, TLX2, TMEM147, TMEM43, TNFRSF1A, TNFSF10, TNFSF12, TNK1, TNNI2, TOE1, TOP2A, TPO, TPR, TRAF7, TRAK1, TRAK2, TRAP1, TRIM11, TRIM22, TRIM39, TRIM46, TRIM5, TRIP11, TRIP12, TRPM7, TRPT1, TRPV6, TSFM, TSN, TSSK3, TSSK4, TSSK6, TTC8, TTPAL, TTR, TUBA1A, UBA5, UBASH3A, UBE2E1, UBE2M, UBQLN1, UBR1, UCHL5, UGGT2, UHRF2, USF1, USP37, UTP14A, VIPR1, VPS13D, VPS25, VPS4A, WBP1, WDR12, WTIP, WWOX, XAF1, XPNPEP1, ZBED1, ZBTB43, ZBTB7B, ZER1, ZFYVE16, ZNF165, ZNF174, ZNF277, ZNF334, ZNF341, ZNF41, ZNF417, ZNF518A, ZNF638, ZNF653, ZNF7, ZW10, ZWINT
Column: 12859_2017_1969_MOESM2_ESM.xls-Sheet1-Unnamed_11
Caption: Table 3. The precision, recall and F-measure of CPL algorithm based on RGFSN are 0.3**2**  PredictedComplex.xls is the prediction results of CPL algorithm based on RGFSN. (XLS 622 kb)

Genes (740): AANAT, ACAN, ACIN1, ACOT7, ACSL3, ACTL6A, ACTR1A, ACTR1B, ACVR2B, ADAM12, ADAM15, ADAP1, ADAP2, ADI1, ADRA2B, AFP, AGK, AGTR2, AGTRAP, AJAP1, AKR1C3, ALAS2, ALG9, ALOX12B, ALX4, AMBRA1, ANK2, ANK3, ANKRD12, ANKS4B, ANP32A, AOX1, AP1S1, AP1S2, AP2B1, AP3M1, APBB3, APC, APOB, APOM, ARHGAP10, ARHGAP4, ARHGDIA, ARHGEF10L, ARHGEF3, ARID1A, ARPC2, ASIP, ATF5, ATF7IP2, ATP2B2, ATXN3, ATXN7L1, AZGP1, B2M, BAAT, BANF1, BAP1, BARD1, BAZ2A, BCAP31, BCAR3, BCL11B, BCL2L13, BCL9, BEST1, BKGD, BLOC1S1, BLOC1S3, BMP6, BMPR1B, BRCA1, BRF2, BRI3, BRIX1, BRWD1, BTG3, C6orf47, C9orf78, CA4, CACNA1S, CACYBP, CAMK2D, CAMK2N1, CAMKK2, CAND2, CASP10, CASP9, CATSPER1, CATSPERT, CBS, CBX7, CCHCR1, CCL14, CCL15, CCL27, CCN5, CCND2, CCNE2, CCS, CCT8, CD200R1, CD28, CD9, CDC16, CDH18, CDH6, CDK13, CDK16, CDK2AP1, CDK5, CDK5RAP2, CDKL1, CDKN2D, CDYL, CEACAM8, CEP57, CFHR4, CGN, CHD8, CHMP1A, CHMP1B, CHRNA1, CHRNA3, CHRNA5, CIAPIN1, CIRSR, CITED2, CKMT2, CLASP2, CLEC11A, CLEC4F, CLGN, CLIP2, CLK2, CLP1, CMA1, CMKLR2, CNMD, CNN1, CNOT3, CNOT7, CNOT9, CNR1, CNR2, COG1, COIL, COL5A3, COL6A3, COL9A1, COMMD10, CPNE4, CPSF2, CPT1A, CRADD, CRB2, CRCT1, CREB3L3, CRX, CRY2, CRYBB3, CSE1L, CSN1S1, CSRP3, CST5, CTRL, CTSB, CTSC, CTSK, CUBN, CUL1, CUL3, CYB561D2, DAB2, DCLRE1C, DCTN2, DDX17, DDX24, DDX42, DEFA5, DGKA, DHCR24, DHRS7B, DHX34, DIABLO, DIP2A, DISC1, DNAJB11, DNAJB6, DNAJC2, DNAJC7, DNTT, DOCK3, DOT1L, DPCD, DPF1, DR1, DYNC1I2, DYNLL1, E4F1, EBAG9, EBNA1BP2, EEA1, EIF1AX, EIF2B3, ELK4, ELL2, ELMO2, EMID1, EML3, ENC1, ENO1, EPHB4, EPM2AIP1, EPS8L2, ERCC1, ERCC8, ERMAP, ESPN, ETNK2, ETS1, ETV1, ETV4, EXOC5, EXT2, F11R, FABP3, FAM162A, FANCB, FAR1, FAS, FASN, FBF1, FBLN1, FBXO17, FBXO21, FBXO25, FBXO44, FBXW11, FCN1, FGF4, FGG, FKBPL, FLACC1, FLG, FLNB, FOXC1, FOXD3, FRMD6, FTL, FZD7, G6PC1, GAB2, GADD45B, GADD45G, GAL3ST1, GATA5, GBF1, GCH1, GDPD2, GGA1, GHSR, GIT2, GJB1, GLE1, GLRX, GLRX2, GLUL, GNG2, GNG5, GNL3, GPC1, GPHN, GPKOW, GPM6A, GPR143, GPX7, GRAP2, GRIA2, GRIN2C, GRK3, GRM2, GRM7, GSN, GSTM1, GSTO1, GTF2F1, GUCA2A, GUCY1A1, H2AZ1, HAMP, HAP1, HARS1, HBB, HBZ, HCFC1R1, HDAC8, HDHD2, HNRNPA3, HNRNPH3, HNRNPM, HOPX, HOXD11, HPF1, HRC, HRG, HRH2, HSF2BP, HSPA14, HSPA8, HSPB3, HTN3, HTR2A, HYI, IAPP, IFNA5, IGFBP3, IGSF5, IKBKB, IL12A, IL13RA1, IL1B, IL2, IL25, IL32, INHBC, INPP5B, INSIG1, INSIG2, IRF1, ISG20L2, ITGA5, ITGB7, ITIH3, ITPRIP, KCNG3, KCNIP1, KCNS3, KDM4B, KIAA0408, KIF2B, KIF6, KIR2DL2, KIR3DL2, KLHL17, KLK13, KPNA1, KPTN, KRT9, KSR1, LACRT, LAMA1, LAMA2, LCAT, LFNG, LHX9, LMOD1, LOX, LOXL3, LPA, LRCH4, LRP10, LRRC7, LSM4, LSP1, LTB4R, LTF, LUC7L, LUC7L2, MACO1, MAGEC1, MAGEE1, MAP1LC3A, MAP3K2, MAP3K7, MAP4, MAPK7, MAZ, MBP, MCF2L2, MCM10, MCM6, MCM7, MCOLN1, MDH1, MDK, MED10, MED6, MEFV, MEGF10, MEGF6, MEIS3, MEN1, METTL1, MEX3D, MGAT1, MICAL2, MINDY1, MLF1, MLLT6, MMP11, MMP25, MNT, MRPL38, MT1H, MTMR4, MTTP, MVP, MYCBP2, MYH14, MYO5B, MYOG, MYOT, MYOZ3, NAA10, NAIP, NAT9, NBPF3, NCAPD3, NCOA5, NDE1, NDRG1, NDRG2, NEUROD6, NFATC2, NFYB, NHLH2, NIPBL, NIPSNAP1, NKX2-1, NLN, NLRC4, NMBR, NME5, NOM1, NONO, NOS3, NOTCH1, NPPA, NRK, NRL, NT5E, NUBP1, NUP214, NXPH1, OS9, OSBPL3, OTUB2, OTUD7B, P2RY1, PAAF1, PAK6, PALB2, PARVB, PBLD, PBRM1, PBXIP1, PCBP3, PCSK4, PCSK7, PDAP1, PDE6H, PDE9A, PDGFD, PDILT, PEF1, PER2, PER3, PEX1, PEX12, PEX2, PGGT1B, PGR, PHC1, PHC2, PHF1, PHIP, PHPT1, PIGC, PIGH, PIGK, PIN1, PIP, PIP5K1B, PITPNC1, PITPNM3, PLCB1, PLEK, PLEKHA5, PLEKHB2, PLOD3, PMAIP1, PNOC, POLE2, POLM, POLR3D, PON2, POU3F3, PPID, PPM1D, PPP3CB, PPP3CC, PPP5C, PRDX6, PRKAA2, PRL, PRLH, PRMT8, PRNP, PROCR, PROZ, PRPF40A, PRSS8, PSEN1, PSG5, PSMD14, PTEN, PTH, PTK6, PUM1, PYGO2, RAB15, RAB33A, RAD54B, RALGDS, RAMAC, RAMP1, RANBP9, RAPGEF4, RAPGEF5, RASGEF1C, RAVER2, RBM4B, RCN1, RDH5, RECQL, REG3A, REX1BD, RFC4, RFLNB, RFXANK, RGS10, RHEB, RHOC, RIC8B, RLN1, RLN3, RNF128, RNF32, RNGTT, ROBO1, ROBO4, RPL29, RPL6, RPS11, RPS13, RPS20, RPS28, RPS6KA4, RRAS, RRN3, RRP9, RSBN1, RSL24D1, RTL8C, RUNX2, RWDD3, SAA2, SCFD1, SCMH1, SCN5A, SCTR, SDC2, SEC16A, SEMA4D, SEMA6D, SERPINA1, SERPINA3, SERPINA7, SF3A2, SF3B1, SGCD, SH2D1B, SH3BP4, SHD, SHE, SHMT2, SIGLEC14, SIM1, SIRT2, SKA1, SLAMF1, SLAMF7, SLC16A3, SLC17A1, SLC1A2, SLC1A6, SLC22A3, SLC25A36, SLC27A6, SLC30A3, SLC39A2, SLC4A1, SLC4A2, SMARCA1, SMC1A, SMN1, SMURF2, SNAP23, SND1, SNRPA, SNTB2, SNX22, SOD2, SORBS2, SP140, SPAST, SPDYA, SPHKAP, SPINK7, SRCAP, SREBF1, SREBF2, SRPX2, ST6GALNAC6, STAM, STAMBPL1, STAT2, STAU2, STT3A, STXBP5, SUCLA2, SVIL, SYCP3, SYNJ2, SYNM, TAF1, TAF12, TAF13, TAF1L, TAF7L, TAF9, TAL2, TAPBP, TBC1D4, TBL1XR1, TCEA2, TCERG1, TCF21, TCF7L1, TCFL5, TEAD4, TEX28, TFF1, TGFBR3, TGFBRAP1, TGIF2, TGS1, THOC1, THOC7, THPO, THY1, TIAL1, TIAM2, TIMM8A, TJP2, TKTL2, TLX1, TLX3, TMEM222, TMEM8B, TNFRSF10D, TNFRSF18, TNFRSF1A, TNRC6B, TOM1, TPD52L3, TRAM1, TRIB2, TRIM2, TRIM69, TRIP11, TRIP6, TRIT1, TRPV4, TSHR, TSKS, TSSK3, TTBK1, TTC3, TUBA1A, TUBB1, TXLNB, TXN, TXNRD1, UBA2, UBASH3A, UBD, UBE2A, UBE2R2, UBE2W, ULBP1, UNC45A, UPF3A, UQCRB, URGCP, USP47, USP54, VASP, VCAM1, VCP, VPS13D, WAS, WBP1, WDR18, WDR4, WNT2, WNT3, XCL1, XCR1, YAP1, YIF1A, YY1, YY1AP1, ZBTB25, ZBTB45, ZCCHC14, ZCCHC8, ZDHHC23, ZFP2, ZFP91, ZFYVE9, ZIC2, ZNF335, ZNF384, ZNF408, ZNF653, ZNF655, ZNF707, ZWILCH
Column: 12859_2017_1969_MOESM2_ESM.xls-Sheet1-Unnamed_12
Caption: Table 3. The precision, recall and F-measure of CPL algorithm based on RGFSN are 0.3**2**  PredictedComplex.xls is the prediction results of CPL algorithm based on RGFSN. (XLS 622 kb)

Genes (637): ABCB4, ABRA, ACSL3, ACTL6B, ACTR1B, ADAM12, ADAM23, ADAM33, ADAM9, ADAR, ADCY10, ADD2, ADI1, ADRA2C, AGAP2, AGL, AGRP, AHRR, AK2, AKAP1, AKAP6, AKAP8, AKIRIN2, ALAS2, ALDH7A1, ALS2CL, AMHR2, ANGPTL3, ANO8, ANTXR2, AP3B1, AP3S1, APC, APLP2, APOA2, APOBEC3C, APOF, ARFIP1, ARHGAP10, ARHGAP15, ARHGDIA, ARID1B, ARL14, ARL3, ARL8B, ARNT, ARPC5L, ASB4, ASF1B, ATP2B2, ATP6V0A2, ATP6V0D1, AUP1, AVEN, B3GNT4, BCAP31, BCL2L11, BCL9L, BCOR, BEND2, BEST1, BHLHE40, BICD1, BLOC1S1, BLOC1S2, BNIP1, BOLL, BRD2, BRMS1L, BSPRY, BTG3, C2CD2L, C8B, C8orf33, CADPS2, CALB2, CALCOCO1, CAMK2D, CAMK2N1, CAMK2N2, CASP8, CASP8AP2, CAT, CBR1, CBY2, CCDC112, CCDC116, CCDC120, CCL25, CCND3, CCNO, CCS, CCT3, CD14, CD163, CD28, CD36, CD4, CD81, CDA, CDH15, CDK16, CDK5RAP1, CDY1, CEACAM8, CENPB, CEP170, CEP250, CFD, CGN, CHD1, CHD3, CHD4, CHFR, CHML, CHORDC1, CHRNA1, CHRNA5, CHST1, CHST15, CHUK, CIAO1, CIRBP, CKB, CLCN5, CLCN7, CLEC3B, CLEC4M, CLIC6, CLIP2, CLK4, CLNK, CLP1, CMPK1, CNR2, COG5, COL11A1, COL1A1, COL7A1, COL8A1, COL8A2, COMMD10, COMMD4, CORO1A, CPAMD8, CPN1, CRMP1, CSF2RA, CTBP2, CTSC, CUL5, CUL9, CUX1, CWF19L1, DAPK1, DBN1, DCLRE1A, DCP1B, DCTPP1, DCUN1D1, DDAH2, DDN, DDX24, DDX42, DDX49, DEDD2, DEGS1, DES, DHCR24, DHX16, DISC1, DLG1, DNAJC14, DNAJC6, DNASE1, DOCK2, DPP7, DTNB, DUSP6, DYNC1I2, DYSF, EBAG9, EHD2, EHD3, EIF3C, EIF3J, EIF3K, EIF4A1, EMG1, EML3, ENO2, EPB41L2, EPHA4, EPN3, EPPK1, ERBIN, EREG, ETV1, ETV3, EXT2, F2R, FABP1, FAF1, FAM124B, FAM135B, FAM32A, FANCC, FASTKD5, FAT4, FAU, FBLN2, FBXL3, FBXO21, FBXO32, FBXO44, FBXO7, FCER1G, FCN1, FERD3L, FKBPL, FNTA, FRMD6, FRS3, FYTTD1, G2E3, GALNT10, GALNT11, GAPDH, GATA1, GATA3, GATA5, GBA1, GBF1, GBP1, GDF9, GGA3, GIT2, GNG2, GNG3, GNG5, GNMT, GOLGA3, GORASP2, GP1BA, GP5, GPATCH8, GPC1, GPC3, GPKOW, GPNMB, GPR37, GRB10, GRIPAP1, GRM1, GSTM4, GTF2H1, HABP2, HADH, HBG2, HCST, HERPUD1, HEY2, HHEX, HIF1A, HMGCL, HMOX1, HNRNPA3, HNRNPC, HNRNPL, HNRNPR, HOXA3, HOXD10, HRH2, HSF2BP, HSPA4, HSPA5, HSPB2, HTR1B, HUNK, ID4, IFIT2, IGFBP5, IGLL1, IKZF1, IL10RB, IL13RA1, IL13RA2, IL17RB, IL17RD, IL1A, IL3RA, ILK, INPP5B, INPP5K, INTS4, ISG15, ITCH, ITGB1BP1, ITPRIPL1, JAKMIP2, JUND, JUP, KCNG1, KCNG4, KCNJ8, KCNQ3, KIAA1217, KIRREL3, KLHL1, KLHL17, KLHL26, KPNA4, KRT2, LAMP2, LAT2, LBR, LENG1, LFNG, LGI1, LIG4, LIMD1, LIPE, LOXL3, LRFN1, LRP1, LRP3, LRP8, LSM5, LSR, LTA4H, LTB4R, LUC7L2, LY6E, MAGEE1, MAMSTR, MAP1LC3A, MAP2K6, MAP3K7, MAPK7, MC3R, MCOLN1, MECOM, MED7, MEGF10, MEIS2, MEIS3, MEN1, MFAP4, MLN, MNS1, MPHOSPH8, MRPL38, MRTFB, MS4A1, MT1F, MT1G, MTCH2, MTHFR, MTNR1B, MTOR, MTR, MUC13, MX1, MYB, MYH13, MYO18A, NAA10, NAA38, NAP1L4, NBPF3, NCKIPSD, NCR3, NDRG2, NEFH, NEK11, NEK6, NEURL2, NGB, NISCH, NKX2-3, NKX3-1, NMD3, NMT2, NOP56, NOS3, NOTCH1, NPM1, NPTX1, NR2F2, NRG2, NRL, NSMAF, NT5E, NTHL1, NUCB1, NUDT21, NUP54, ODF1, ODF2L, OPRD1, ORMDL3, OTUD7B, PAFAH1B1, PARD3B, PARK7, PARP14, PAX8, PCSK6, PDGFD, PER3, PGR, PHB2, PHEX, PHLDA1, PI4K2A, PIK3R4, PIP4K2A, PIP4K2B, PIP4K2C, PKD2, PKP4, PLAU, PLCB3, PLD1, PLEKHA5, PLEKHA8, PLRG1, PLXND1, PMEPA1, PNMA1, PNRC2, POLM, POLR2C, POLR3D, POM121, POU3F4, PPP1R15A, PPP1R3B, PPP1R8, PPP3CB, PQBP1, PRDM1, PRIM1, PRKAA2, PRKX, PRL, PRLR, PRMT2, PRMT2IP, PROZ, PRPF8, PRPS2, PRSS3, PSEN1, PSMC1, PSMD2, PTGDR, PTP4A1, PXMP4, R3HDM1, RAB11A, RAB11B, RAB17, RAB27B, RANBP1, RANBP9, RAPGEF1, RAPGEF3, RB1CC1, RBCK1, RBM4B, RBMS1, RCVRN, REG3A, REN, RFC2, RFC5, RFXANK, RGMA, RGN, RGS10, RIC8B, RNF11, RNF130, RNF32, RNPS1, RPL11, RPL13A, RPL37A, RPL7A, RPL8, RPS19, RPS6KA6, RRAGC, RRAS, RSRC2, RYR1, SART3, SCG5, SCMH1, SCT, SCYL2, SELE, SEMA3C, SEMA3F, SEMA6D, SENP1, SERPINB2, SF3A3, SFRP2, SHC4, SIK1, SIK2, SIK3, SIRPB1, SIRT2, SIRT3, SKIC8, SLBP, SLC16A2, SLC1A5, SLC22A4, SLC25A10, SLC25A38, SLC7A11, SLIT2, SMAP1, SMARCD3, SMURF2, SMYD3, SNAP25, SNAPC4, SNRPD1, SNX33, SOX17, SP2, SPATA46, SPINK1, SPINT2, SPN, SPOP, SPRED2, SPTBN4, SRGAP1, ST3GAL4, ST8SIA2, STAG1, STK40, SV2A, SYNGAP1, TBC1D4, TBC1D7, TBCB, TBPL1, TCFL5, TEC, TEDC2, TEF, TES, TESK2, TGFBR1, TGM2, THOC7, TIMELESS, TLR7, TMED1, TMEM123, TNFRSF11B, TNFSF10, TNIP2, TNPO3, TOM1L2, TOMM22, TP53I3, TPD52, TPR, TRAF7, TRAK2, TRAPPC2, TRAPPC3, TRIM3, TRIM37, TRIM54, TRIP11, TRIP4, TRPS1, TSEN15, TWF2, TWIST1, TXNL4B, TXNRD2, UBA52, UBASH3B, UBE2D3, UBE2E1, UBE2K, UBE2W, UBXN2B, ULBP1, ULBP3, UNC5A, URM1, USH1C, USH2A, USP54, UTP14A, VEPH1, VPS35, VSIR, WASL, WBP2, WDR1, WDR47, WDR74, WDR83, WFDC2, YRDC, ZBED1, ZBTB38, ZCCHC13, ZDHHC23, ZFAND2B, ZFP91, ZFYVE9, ZIK1, ZMYND19, ZNF136, ZNF146, ZNF219, ZNF239, ZNF384, ZNF417, ZNF423, ZNF587, ZNF609, ZNF74, ZSCAN21
Column: 12859_2017_1969_MOESM2_ESM.xls-Sheet1-Unnamed_13
Caption: Table 3. The precision, recall and F-measure of CPL algorithm based on RGFSN are 0.3**2**  PredictedComplex.xls is the prediction results of CPL algorithm based on RGFSN. (XLS 622 kb)

Genes (565): ACE, ACSL6, ACTL6B, ACVR1C, ADAM33, ADAM9, ADAR, ADRA2C, AFAP1, AHCYL1, ALG10, ALS2CL, AMPD1, AMY1A, ANG, ANGPT4, ANK1, ANK2, ANO8, AP3M1, APC, APEH, APOD, APPBP2, ARF4, ARHGAP8, ARHGAP9, ARHGDIA, ARHGEF2, ARID5A, ARL11, ARL15, ARL5B, ARMC7, ARNT, ASB2, ASCL4, ASGR2, ATF1, ATG7, ATP2B2, ATP7B, B4GALT3, BAG1, BAG4, BAK1, BBC3, BBOX1, BCL10, BCL11A, BCL9L, BDKRB2, BEGAIN, BET1L, BPTF, BRAP, BST1, BTBD1, BTBD2, CA4, CA6, CABIN1, CACNA1A, CACNA1D, CARD18, CASP9, CASQ2, CAVIN1, CAVIN2, CBFB, CCAR1, CCDC42, CCL21, CCNDBP1, CCNE1, CCNO, CCS, CD14, CD200R1, CD3G, CD46, CDC25B, CDC42EP3, CDH11, CDH19, CDK2AP1, CDK5RAP3, CEACAM1, CEACAM8, CFD, CHAC1, CHAF1A, CHD8, CHFR, CHM, CHN1, CHRNA5, CHRNA7, CHRNG, CHST15, CKAP2, CLASP2, CLCN5, CLEC5A, CLIC3, CLINT1, CLK4, CMTM3, CNKSR2, CNR2, COL11A1, COL1A1, COL6A2, COL9A1, CPSF4, CREB3L3, CRIPTO, CSF3R, CTTNBP2, CUL5, CXADR, CYLD, DAB2, DCAF11, DDAH2, DDB2, DDX1, DDX19B, DDX20, DDX24, DDX6, DGCR6L, DHX29, DHX37, DLX4, DLX5, DMXL2, DNAJA1, DNALI1, DNMT1, DOCK10, DOHH, DPF1, DPT, DRP2, DSG2, DYDC1, DYNC1H1, DYNLL1, EED, EEF2K, EHMT1, EIF1, EIF2B2, EIF2B3, EIF3M, EIF4G2, ENOX1, EP400, ETNK2, ETV6, FABP5, FAF1, FAM107A, FAM156A, FAM162A, FANCB, FBXL2, FBXO21, FBXO34, FBXW8, FCER1G, FCGR3B, FCN1, FCN2, FEN1, FIBP, FKBP10, FKBP2, FN1, FNBP4, FNTA, FRMD6, FRS3, FXN, FZD9, GCA, GHSR, GLDC, GLYAT, GNG7, GOLGA1, GOLGA5, GOLGB1, GOSR1, GPM6A, GRIPAP1, GRK2, GSTM4, GTF3C4, GTPBP1, GUCA2A, GUCY1A1, H2AZ1, HAUS7, HERC6, HIP1, HLA-DOB, HMOX1, HNRNPH3, HOOK1, HSPA14, HTATSF1, HTR2A, HTR6, HTR7, IFFO1, IFI27, IFNAR2, IFNG, IFT140, IGFBP5, IGHMBP2, IGSF8, IL13RA1, IL13RA2, IL18R1, IL22RA2, ILF2, IMPDH2, INHBC, IRF2, ITCH, ITGA2B, ITGA5, ITGAV, ITGB8, ITIH2, ITIH3, ITPRIP, JAKMIP1, JUND, KALRN, KANK1, KCNA10, KDELR1, KDM2A, KIRREL3, KLF4, KLHL12, KLK6, KPNA3, KPNA6, KREMEN1, LAG3, LAMA3, LAMA5, LAMP2, LAX1, LHX9, LILRA3, LIMD1, LIPT1, LMTK2, LOX, LSM1, LSM4, LSM5, LUC7L, LUC7L3, LYST, MACO1, MAF, MAP1LC3A, MAP3K3, MAPK1, MAPKAP1, MAPRE1, MAPT, MATK, MATN1, MED18, MED28, MFAP5, MGAT1, MLST8, MRGPRX2, MRPL44, MS4A1, MS4A7, MSN, MT1H, MT2A, MTCH1, MVK, MYD88, MYO16, MYO1F, MYO6, NAGA, NCAPG2, NCKAP5, NDRG2, NDUFV1, NECAP1, NEFL, NEK6, NEK7, NEUROD6, NFE2L3, NIPBL, NOL12, NOL3, NOS2, NPPC, NR1D2, NR2F2, NR5A2, NTHL1, NUDT21, NUMA1, NUP107, NUPR1, OGT, OLFM3, OLIG2, OLIG3, OPHN1, OPRD1, OTUD7B, P2RX3, PAK3, PARG, PARVA, PATZ1, PCBP3, PCP4, PCSK9, PCYT1A, PDGFD, PDHA2, PEX1, PFKP, PGAM5, PHB2, PIGA, PIGC, PIK3R2, PIK3R4, PIN1, PITPNC1, PIWIL1, PLAA, PLXND1, PMS1, POT1, POU3F2, POU3F4, PPP3CC, PPP5C, PQBP1, PRKACB, PRL, PRLR, PROZ, PRPF19, PSEN1, PSG5, PSIP1, PSMA1, PSMD8, PSMD9, PSME1, PSTPIP2, PTBP2, PTCD3, PTK2B, PTK6, PTN, PTPN18, RAB6A, RACGAP1, RAD18, RAET1E, RANBP9, RAP2A, RAPGEF2, RASD1, RASSF2, RBL2, RBM11, RBM24, RBPJ, RECK, RECQL4, REM1, REN, RFX3, RGS10, RGS13, RHAG, RHEB, RIN2, RLN3, RNF11, RNF123, RNF2, RNF32, RNF7, ROBO2, RPAP3, RPIA, RPL10, RPRD1B, RPS28, RPS3A, RRAS, RUVBL2, S100A12, SAFB, SAMD4B, SCG3, SCLT1, SCN10A, SEC23IP, SEC24C, SEC24D, SEC61A1, SERPINB4, SERPINB6, SF3A3, SF3B3, SFTPA2, SHD, SIK1, SIM1, SIX3, SIX6, SKA1, SKIC8, SLC16A2, SLC22A4, SLC22A9, SLC25A3, SLC25A38, SLC27A5, SLC2A1, SLC4A1AP, SLC5A7, SMARCB1, SMARCD3, SMC1A, SMURF2, SND1, SNPH, SNX20, SORBS1, SP4, SPAG4, SPEF1, SPN, SPOP, SPRED2, SPTAN1, SPTLC1, SRFBP1, SRGAP2, SRPK3, SSNA1, SSR3, ST3GAL2, ST6GALNAC6, STK39, STX16, STX18, STX2, SUCLA2, SUV39H2, SYT13, SYTL1, TBC1D1, TBC1D25, TBC1D7, TBPL1, TBR1, TCEA2, TEKT4, TELO2, TGFB2, TGFBI, TGM1, THBS2, THEM4, THPO, TIA1, TIMP1, TLR9, TLX3, TMEM147, TMOD2, TMSB4Y, TNFRSF11A, TNFRSF19, TNFSF10, TNIP1, TNIP2, TNRC6B, TOP2B, TOP3B, TOR1A, TPH1, TPO, TRAF6, TRAM1, TRIM11, TRIM63, TRIM69, TUBB3, TWIST1, TWIST2, TXLNB, UBE2D1, UBE2E1, UBE2R2, UBXN2B, UCN3, UHMK1, UHRF2, ULK1, UNC5A, USP16, USP18, USP20, USP37, USP54, UXT, VCP, VPS13D, VPS25, VPS28, VPS39, VSTM2L, WARS1, WBP4, WDR4, WDR74, WNT6, WNT7B, WWOX, XAF1, XPO7, ZC3H12A, ZCCHC8, ZFP91, ZFTRAF1, ZFYVE9, ZMYND19, ZNF219, ZNF408, ZNF426, ZNF496, ZNF607, ZNF609, ZNF707, ZNHIT6
Column: 12859_2017_1969_MOESM2_ESM.xls-Sheet1-Unnamed_14
Caption: Table 3. The precision, recall and F-measure of CPL algorithm based on RGFSN are 0.3**2**  PredictedComplex.xls is the prediction results of CPL algorithm based on RGFSN. (XLS 622 kb)

Paper: PMC5751769 (part 5 of 10)
